Paper: PMC10899210 (part 21 of 25)
Source: Rummagene, which extracts columns of genes from supplementary tables. Genes are given as human symbols even where the study used another organism, and not in the table's order.

Column: 41537_2024_439_MOESM2_ESM.xlsx-Supplementary_Data_File_S8-Unnamed_1753
Genes (30): ALDH1B1, C3orf70, CCN1, CDC7, CPTP, DNAJC12, ENAH, FAM234B, GOPC, HEPACAM, KHDC4, MACROD1, MYORG, NRARP, NUDT10, PAGR1, PCED1A, PLXNA4, PPM1H, PRELP, RBM5, RECK, RTL8B, SOX15, TEAD2, TRIM3, TTBK1, TTLL7, UHRF1, VIPAS39

Column: 41537_2024_439_MOESM2_ESM.xlsx-Supplementary_Data_File_S8-Unnamed_1754
Genes (23): BACH2, COL4A1, DCN, DUSP14, FNDC11, FOXH1, ITGA7, MANSC1, MTERF3, NTN4, PDE4B, PPP2R2D, PSMC1, RGMB, RTL8A, SCNN1D, SLIT2, SMIM20, TLN2, TM6SF1, TPGS1, WASHC5, WIPF2

Column: 41537_2024_439_MOESM2_ESM.xlsx-Supplementary_Data_File_S8-Unnamed_1755
Genes (22): ABHD17B, CHGB, CNTNAP1, COA6, ELP1, GARNL3, HLA-DRB1, IGF2, KCNV1, L1CAM, LRRC10B, NEURL1B, NICOL1, NKX2-3, PCED1A, PDE4A, RAP1GAP2, ROBO1, SLC39A10, SRRM1, TMPRSS5, TRIM46

Column: 41537_2024_439_MOESM2_ESM.xlsx-Supplementary_Data_File_S8-Unnamed_1756
Genes (22): CCDC87, CDK7, COA4, CPAP, EMC3, FN1, FRS3, HDHD5, MICAL2, MICU3, MVB12B, MYOCD, NCAM2, PRDM8, RUNDC3B, SC5D, SH3GL3, TM6SF1, USB1, VPS9D1, WNK2, ZMAT3

Column: 41537_2024_439_MOESM2_ESM.xlsx-Supplementary_Data_File_S8-Unnamed_1757
Genes (25): ACSBG1, AFDN, APBB1, ATM, CCDC183, CCSER2, DENND6B, FSCN3, GALNT18, GAS2L3, HDAC11, KASH5, MON1A, MPDZ, MRTFA, NIPSNAP2, OR10A2, PMEPA1, PODXL, PYGM, PYM1, REC8, SREK1, STX6, TPM2

Column: 41537_2024_439_MOESM2_ESM.xlsx-Supplementary_Data_File_S8-Unnamed_1758
Genes (23): ACACA, BCL11B, CCHCR1, CHAC1, EXO1, FSCN3, GABRB3, GUF1, LRWD1, NIPSNAP2, PPIB, SALL2, SGO2, SPOCK3, STMP1, TMEM150C, TMEM54, TRPM7, UBE2Z, VIP, VSTM2A, WDR46, ZBTB22

Column: 41537_2024_439_MOESM2_ESM.xlsx-Supplementary_Data_File_S8-Unnamed_1759
Genes (25): ACKR1, ADAM23, ADAMTS18, BCAT1, C11orf96, CDH2, EMC3, ERBIN, JAG2, KCTD1, KIF13B, MTUS2, NICOL1, NIPSNAP2, PYM1, RAB29, RBBP6, RUBCN, SELENOI, SLC71A2, SNX22, SYCE1, TOX, TRIP13, TRMT10C

Column: 41537_2024_439_MOESM2_ESM.xlsx-Supplementary_Data_File_S8-Unnamed_1760
Genes (28): BDH1, C3orf70, CACFD1, CCNQ, CIB2, CPTP, DMAC1, FAM209A, FMNL1, GLI2, HCK, HECTD4, KIF20A, KIRREL1, LRRC37B, MXD3, NOL3, PARVA, PTBP1, PYCR3, RTCA, SGCE, SLC9A9, SMG1, SPATA2L, STIP1, TDRP, VSIR

Column: 41537_2024_439_MOESM2_ESM.xlsx-Supplementary_Data_File_S8-Unnamed_1761
Genes (32): ALDH4A1, BAG5, BRINP3, C10orf95, CACNA1H, CLEC3B, DRC5, EMC8, GNAI3, IL18, ITGB8, KIF18B, KLHL17, KPNA7, MARF1, NQO1, NTMT1, PALLD, PLPBP, PPP4R3B, PRAG1, PSMA5, RABL2A, RBSN, RIC8B, SPARCL1, SPIRE2, STARD4, TCF20, UAP1L1, ZC3H11A, ZCCHC14

Column: 41537_2024_439_MOESM2_ESM.xlsx-Supplementary_Data_File_S8-Unnamed_1762
Genes (23): AASS, AMIGO1, ATG101, BIRC2, C1orf116, CEP164, EHD2, FEM1A, FGF17, GALNT16, ITGB4, ITGB8, LRIG1, MTUS1, NECAB3, P4HB, PANK4, PARP3, PLPBP, POMK, TRAF4, UBE2G2, ZC2HC1A

Column: 41537_2024_439_MOESM2_ESM.xlsx-Supplementary_Data_File_S8-Unnamed_1763
Genes (23): AREL1, BIRC3, CBFA2T3, CNTN1, DMAC1, EBF4, ELOVL2, FBLN1, HID1, HIP1, IRGQ, MPDZ, NOVA2, PXDC1, RAPGEF5, RTCA, RTL5, SEMA3C, SLF2, SNX21, TAGLN, TAP1, TRAPPC2L

Column: 41537_2024_439_MOESM2_ESM.xlsx-Supplementary_Data_File_S8-Unnamed_1764
Genes (25): ADGRL3, CBFA2T3, CCL2, CCNA2, EDNRB, FCHO1, FNDC5, GRK5, IFNA1, MAL, NRSN1, NYNRIN, OPCML, OSBPL7, PLCH2, PRR19, PRXL2B, RMDN3, RPP25L, SHROOM3, TIAM1, TTK, TULP4, USB1, ZMAT1

Column: 41537_2024_439_MOESM2_ESM.xlsx-Supplementary_Data_File_S8-Unnamed_1765
Genes (23): ALKBH4, BRINP2, CLEC3B, CRABP1, CYBA, DENND6B, DMAC1, EIF4B, EMC3, EMC8, GBP5, GCC2, LSAMP, MIER2, NDP, NOL9, PIP4P2, RAPGEF6, RGCC, SEZ6, SHISA2, TCAF1, UPP1

Column: 41537_2024_439_MOESM2_ESM.xlsx-Supplementary_Data_File_S8-Unnamed_1766
Genes (23): AK4, CABLES1, CIB2, CLSTN1, COL1A2, EXOC6B, INAFM1, LIG4, MFSD12, MGME1, MPLKIP, NPY, PDE6B, POMGNT2, PSPC1, RANBP3L, RASAL1, RTCA, SEMA6C, SNAPC3, STK3, TADA2A, ZCCHC3

Column: 41537_2024_439_MOESM2_ESM.xlsx-Supplementary_Data_File_S8-Unnamed_1767
Genes (25): AKR7A3, ARHGEF26, AS3MT, CDS1, CTPS1, EML1, FAM229A, HAPLN4, HENMT1, IL7R, KIAA1755, KIF26A, MOG, NECAB2, PCDHGC5, PHRF1, PLOD2, PRICKLE4, PSME3, SLC71A2, SLC7A1, TGFB3, TMEM54, VHL, WAPL

Column: 41537_2024_439_MOESM2_ESM.xlsx-Supplementary_Data_File_S8-Unnamed_1768
Genes (28): B3GALT2, CARD14, CASKIN2, CHDH, FRRS1L, GARNL3, GPAT4, HSPA5, LRRC23, MARF1, MPP1, MRGBP, MTREX, NELFCD, NIPA1, NTMT1, PCED1A, PRKCG, PRRT1, PRSS3, RASGRF1, SFT2D3, SLC25A14, SLC9B2, SMTN, TPM2, UBE2T, ZMYND8

Column: 41537_2024_439_MOESM2_ESM.xlsx-Supplementary_Data_File_S8-Unnamed_1769
Genes (26): ARHGAP39, CCDC88A, CCNQ, CDCA2, CDT1, CLEC11A, DEDD, ERI3, HES5, KANSL2, KCNRG, KIAA1549L, LIFR, MCM10, NTMT1, OR4E2, PDE4B, RTL8B, SC5D, SLC35F2, SORL1, SPACA9, STX6, TSEN34, ZNF417, ZNF589

Column: 41537_2024_439_MOESM2_ESM.xlsx-Supplementary_Data_File_S8-Unnamed_1771
Genes (26): ADIRF, AMOTL1, APBA3, ARHGEF25, ATN1, CACNG4, CYFIP1, E2F1, EIF4G2, FAM169A, FNDC5, GPSM1, HS6ST2, MPST, NIT2, PALD1, PTH1R, RAB29, SFRP1, SLC30A9, SPAST, THAP12, TNC, TRIM3, USB1, ZNF248

Column: 41537_2024_439_MOESM2_ESM.xlsx-Supplementary_Data_File_S8-Unnamed_1772
Genes (29): AP5M1, ARHGEF19, CALD1, CDS1, CRADD, DNPH1, DOK5, ECHDC2, FLRT2, GAREM2, GJA1, HIGD1B, KNOP1, LNX1, MCRIP2, MTERF2, MTREX, NLGN2, PSMA5, PSMC2, PWP2, RSPH1, SH2B2, SKA3, SMARCA2, SRGAP2, TMEM74B, TRIM46, ZNF106

Column: 41537_2024_439_MOESM2_ESM.xlsx-Supplementary_Data_File_S8-Unnamed_1773
Genes (25): ADGRL3, ALPL, ATOH1, CASP14, CD14, CDK19, DLX6, EPS8, ETFRF1, GPAT4, HES4, HLA-F, LPCAT1, MYO6, P2RX4, PEX5L, POMGNT2, PTPN23, RTCA, SHC2, SLC4A4, SLC71A2, SMARCA4, WASHC5, ZSWIM9

Column: 41537_2024_439_MOESM2_ESM.xlsx-Supplementary_Data_File_S8-Unnamed_1774
Genes (26): AAR2, ACACA, C1QL2, C3orf70, CBFB, CHRDL1, CXCL16, DESI2, FBLN1, GARIN5A, GSDMB, HLA-F, HSPA1A, LANCL2, MAPKBP1, MRNIP, NOD1, PDGFRB, PODXL, PPP1R1A, PRICKLE4, RFX4, SGF29, SLC35F2, TPM2, ZPR1

Column: 41537_2024_439_MOESM2_ESM.xlsx-Supplementary_Data_File_S8-Unnamed_1775
Genes (23): ABCG2, AK4, CEP164, CIB2, CRTAC1, FAM234A, FEM1A, HDHD5, ITGA7, LIMCH1, LMBR1L, LRP1, MPDZ, NTMT1, NXPH1, POU5F1, PPP1R1A, PSME1, SAMD4A, SCARA3, SIN3A, SLC45A4, SLITRK2

Column: 41537_2024_439_MOESM2_ESM.xlsx-Supplementary_Data_File_S8-Unnamed_1777
Genes (28): ACTR6, ADIRF, AIFM1, ARVCF, BCR, CAPN10, CRY2, ECE2, ETFRF1, FAM209A, GUF1, H2BC12, HERC2, HSPB6, IGFBP7, LGALS9, LMO1, LRFN3, PLPBP, RAD51AP1, SAPCD2, SLC9A3, SMIM14, STX6, TMEM250, TNFRSF25, TRIM62, TTLL1

Column: 41537_2024_439_MOESM2_ESM.xlsx-Supplementary_Data_File_S8-Unnamed_1778
Genes (26): ADCY6, ADGRB1, ATG101, CFAP276, CMTR1, CYFIP1, CYP2J2, DHRS11, DUSP14, FSCN3, GPR176, GUF1, HLA-DQB1, LRRC74A, MIGA2, MRC2, OXLD1, PCP4L1, PITPNM2, PPP2R3A, PSMD6, RABL6, RIPPLY2, TBC1D9, TMEM245, UNC13B

Column: 41537_2024_439_MOESM2_ESM.xlsx-Supplementary_Data_File_S8-Unnamed_1779
Genes (24): ABHD8, ARHGAP22, BCAR1, CCT4, DDTL, DOCK1, FMNL1, GARIN5A, HK2, HLA-DQA2, HNRNPU, IRS2, NECTIN2, OIP5, PAK6, PPP2R1A, PRPF40B, RNF24, SCNN1D, SGSM1, SHC2, SLC6A12, SLC71A2, TCF20

Column: 41537_2024_439_MOESM2_ESM.xlsx-Supplementary_Data_File_S8-Unnamed_1780
Genes (27): ACTR6, ADCY5, ARL4C, BCL10, CABLES1, CCDC88C, CDH24, CEP164, CPTP, DRAM2, ERBIN, FNDC5, HTATIP2, KCTD13, LRRD1, MCF2L, MIGA2, MYORG, NECTIN2, SC5D, SGF29, SLC25A14, SPIRE1, SPON1, TBL3, TXNDC17, USB1

Column: 41537_2024_439_MOESM2_ESM.xlsx-Supplementary_Data_File_S8-Unnamed_1781
Genes (25): AQP4, CIPC, CMBL, COQ8B, CSRP2, CTLA4, EDC3, EPHB3, FAM209A, FEM1A, GAREM1, GSTM5, MACIR, MERTK, MPP2, RASGRP1, RMC1, RPA1, TAF1C, TMEM245, TMEM250, TNIK, TP53TG5, VPS35L, VWA1

Column: 41537_2024_439_MOESM2_ESM.xlsx-Supplementary_Data_File_S8-Unnamed_1782
Genes (25): ADGRA3, BOC, COL1A2, DEGS2, DIP2C, EME2, HACD2, HIGD1B, MICU3, MYORG, MYT1L, PCDH1, PLOD2, PTMA, RTEL1, SCNN1D, SH2D1B, SLC4A4, SMIM14, STON2, TRAF4, TTLL1, ZDHHC4, ZNF251, ZNF608

Column: 41537_2024_439_MOESM2_ESM.xlsx-Supplementary_Data_File_S8-Unnamed_1783
Genes (28): AFDN, ANKRD34A, CCDC88A, CFAP126, CRABP2, DDX3Y, DENND6B, EID2B, FEM1A, FEN1, GALNT18, GNAI3, IFT22, KRT10, MTERF2, NINJ2, PAK6, PCYT1B, PLAG1, RITA1, SAP30L, SLC46A1, SLC71A2, SZT2, TCF19, XYLT1, ZFR2, ZPR1

Column: 41537_2024_439_MOESM2_ESM.xlsx-Supplementary_Data_File_S8-Unnamed_1785
Genes (27): ANXA1, BOC, COLGALT1, CSF1R, DCAF1, EEF1AKMT1, HTR2A, ING1, MFNG, MON1A, MRO, NOP9, PAN2, PCBP2, PCSK2, PPP4R3B, RITA1, RUBCN, SDHAF4, SHISA2, SLC38A5, SLC4A10, SNORC, SPIRE1, TAGLN, THAP12, TIMM10B

Column: 41537_2024_439_MOESM2_ESM.xlsx-Supplementary_Data_File_S8-Unnamed_1786
Genes (24): BGLAP, C1orf167, CCNF, CRACDL, GATD1, GNG4, GSG1L, HERC2, INPP5D, JAM2, MEX3B, MFSD2A, NXF1, PDGFRB, PIAS3, PIGZ, PSMA2, RAD9A, RTL5, SDHAF4, TANC2, TPCN2, UBE2T, WIPF3

Column: 41537_2024_439_MOESM2_ESM.xlsx-Supplementary_Data_File_S8-Unnamed_1787
Genes (23): ABCB1, AMER3, ASRGL1, C1QL2, CCT2, DACH1, FHOD3, GPATCH8, HMGA2, KYAT3, LNX1, MINDY3, NIPSNAP2, NIT2, PLPBP, POLH, RANBP10, SLC25A15, SNX7, SOD3, SPSB4, VARS1, WNK2

Column: 41537_2024_439_MOESM2_ESM.xlsx-Supplementary_Data_File_S8-Unnamed_1788
Genes (26): ADGRB3, AMOTL2, APEX2, C3orf70, CDK7, DPYSL4, ELOVL6, EMC3, ETV5, FAAP20, FLII, HECTD4, ITPR1, LIMA1, MLXIPL, RARRES2, RND3, SLC2A6, SLC38A5, SLC39A12, SNAPC3, SRP14, TMEM38A, USB1, WSCD1, ZNF865

Column: 41537_2024_439_MOESM2_ESM.xlsx-Supplementary_Data_File_S8-Unnamed_1789
Genes (25): AMOTL2, ARHGAP4, BAG5, BRINP3, DIPK1A, DUSP4, ETV5, FAM229B, HSP90B1, MMP25, NAPRT, P2RY11, PET100, PRR5, RTL8B, SHISA2, SLC1A1, SLC25A3, SPRED1, SRP9, TBL3, TRIQK, UNC80, USP36, ZSWIM6

Column: 41537_2024_439_MOESM2_ESM.xlsx-Supplementary_Data_File_S8-Unnamed_1790
Genes (24): ANKRD35, CA4, CDH11, CHST11, COA4, CTSL, GGT5, GRIK2, IL34, KANSL3, KSR1, LIPE, MCL1, NALF1, NCBP3, PTPA, S100A9, STXBP6, TCAF1, TMEM245, TPGS1, TYMS, USB1, WNT3

Column: 41537_2024_439_MOESM2_ESM.xlsx-Supplementary_Data_File_S8-Unnamed_1791
Genes (24): ABRACL, ARHGEF26, ATP10B, CACFD1, CHST11, CPAP, CTXN3, DUSP4, ELP1, FAM217B, FOXO6, FSTL1, FUT8, GPR12, HSPG2, INTS11, PDGFRA, POLL, POM121, PPP1R1A, PPP4R3B, PWWP2B, REPS2, ZXDC

Column: 41537_2024_439_MOESM2_ESM.xlsx-Supplementary_Data_File_S8-Unnamed_1793
Genes (23): ATF5, BRD4, C22orf23, CFAP36, CGNL1, CPTP, FKBP1C, GINM1, KIF15, LDB2, MALSU1, MFAP3L, MINDY3, MRNIP, POLD3, PPIL1, SLC30A1, SLC71A2, SLCO1C1, TMC6, UBQLN1, USH1C, VPS9D1

Column: 41537_2024_439_MOESM2_ESM.xlsx-Supplementary_Data_File_S8-Unnamed_1795
Genes (22): ADGRA3, BMP7, CCN1, CISD1, COL26A1, CYP4V2, DDB1, KBTBD6, MVB12B, PDGFRB, POLDIP2, PPP2R2B, RAI1, SEMA3C, SMIM11, THSD7A, TIAM1, TMEM245, TTLL1, TULP4, TUNAR, UTP11

Column: 41537_2024_439_MOESM2_ESM.xlsx-Supplementary_Data_File_S8-Unnamed_1796
Genes (26): CGNL1, CHGB, DUSP4, FLRT2, GPC6, H2BC12, HIKESHI, ITPR1, KCNH2, LCN12, NDC1, NFIA, NOVA1, PSD3, RETREG1, RTL5, SETD1A, SOCS3, SPOUT1, SRPK2, TBPL1, TMEM245, TMEM255A, USB1, ZCCHC14, ZNF251

Column: 41537_2024_439_MOESM2_ESM.xlsx-Supplementary_Data_File_S8-Unnamed_1797
Genes (27): AGPAT4, CACFD1, CIB2, CLN8, DIP2C, DNAJC18, EMC3, FDX2, FHOD3, KCNJ3, LZTFL1, MAPKBP1, OXLD1, PALLD, PARM1, PRPF4, PTX3, RABL6, RBCK1, SEC14L5, SLC1A1, SOCS2, TM6SF1, TUBB6, UPF1, WDR91, ZPR1

Column: 41537_2024_439_MOESM2_ESM.xlsx-Supplementary_Data_File_S8-Unnamed_1798
Genes (29): ALDOA, BCL9, CASTOR1, CCDC85A, CCN2, CLCA4, CRABP2, FGD3, FKBP1C, GAGE12F, JADE2, KBTBD6, LIMD2, LUC7L3, MFGE8, MLXIP, NAPRT, PIR, PRDX4, PSMA5, SASH1, TCF20, THSD7A, TMEM121B, TMEM245, TPST1, VANGL2, WBP1L, ZC2HC1A

Column: 41537_2024_439_MOESM2_ESM.xlsx-Supplementary_Data_File_S8-Unnamed_1799
Genes (26): CCNL2, CCP110, CD22, COPZ2, DMAC2L, ERBB2, FSCN3, GALNT15, H2BC12, JAG2, KCND3, LRCH2, MAGI1, MASP1, MRGBP, MRPL57, MYT1L, NOP9, PDZD2, PLPBP, PRDX1, SLC35B4, SPP1, SRPRA, SRRM2, UBASH3A

Column: 41537_2024_439_MOESM2_ESM.xlsx-Supplementary_Data_File_S8-Unnamed_1800
Genes (25): ABHD17C, ARHGAP9, B3GALNT1, BLOC1S4, DNAJB4, EGR3, FAM216A, FAM221A, FHOD3, H2AX, HES1, HMGXB3, LNX1, NFIB, PLA2G4C, PLCG1, PRICKLE4, RXRG, SEMA6B, SLC15A2, SLC1A1, SPNS2, TEAD1, TRMT10C, TUBA8

Column: 41537_2024_439_MOESM2_ESM.xlsx-Supplementary_Data_File_S8-Unnamed_1801
Genes (23): AKT3, AMOTL2, APOBEC3H, C6orf47, FEM1A, FGF12, GBA1, GPC5, MRE11, NKAPD1, PDE9A, PODXL, POMK, RASGEF1C, RBM19, RGMB, RGS12, SAP30L, SDS, SUMO4, TRMT10C, UHRF1, ZBTB14

Column: 41537_2024_439_MOESM2_ESM.xlsx-Supplementary_Data_File_S8-Unnamed_1802
Genes (23): CDON, DDTL, DLG5, DNTTIP2, FANCF, FNDC5, GOLT1A, HAS3, KRTAP9-3, LMAN2L, LRRN3, MTHFR, NBN, NECTIN2, NELFCD, NOTCH3, PLS3, PSAP, RCC2, RIPPLY2, SPTB, SPTBN4, TUBA1C

Column: 41537_2024_439_MOESM2_ESM.xlsx-Supplementary_Data_File_S8-Unnamed_1803
Genes (30): ABHD17B, ACACA, AMOT, CCSER2, COL4A1, DOCK4, DTD2, FAM217B, FOCAD, GLS2, GPAT4, MIB1, MICALL2, MIMS2, MLXIPL, NELFCD, NOL4L, P2RY11, PIP4P1, PLK4, PLS3, PPP4R3A, PTDSS1, SAP25, SEMG1, SNX7, TCOF1, TMEM121B, ZFYVE9, ZPR1

Column: 41537_2024_439_MOESM2_ESM.xlsx-Supplementary_Data_File_S8-Unnamed_1804
Genes (23): BORCS6, C17orf100, C1D, CHGB, CYBA, ECPAS, ELOVL6, EPB41L1, FAM131C, LRWD1, OPCML, PCNX4, PIP4P1, POMC, PRDM16, RTCA, SLC9B2, SMIM14, SPRN, WNT7B, ZBTB12, ZNF251, ZNF467

Column: 41537_2024_439_MOESM2_ESM.xlsx-Supplementary_Data_File_S8-Unnamed_1805
Genes (24): ASTN2, B3GALNT1, CCDC85B, CLCN2, FAM171A2, FKBP1C, FSTL1, GLRB, GPRASP2, GSDMB, HESX1, KIF4A, MARF1, MRNIP, MYOM1, NAPRT, PDZD2, PLK1, PPP4R3B, RAB9B, SYT17, TFPI, TPM2, WBP1L

Column: 41537_2024_439_MOESM2_ESM.xlsx-Supplementary_Data_File_S8-Unnamed_1806
Genes (24): ASTN2, BBS5, CACNA1A, CCSER2, CHRDL1, DNTTIP2, DYRK1B, HEG1, IPCEF1, KCNG1, KIZ, NBEA, NELFCD, NOVA1, ORAI2, PALLD, PIK3R3, PSMA1, RAB18, RABIF, TIPE3, TULP4, ZMYND11, ZPR1

Column: 41537_2024_439_MOESM2_ESM.xlsx-Supplementary_Data_File_S8-Unnamed_1807
Genes (26): ALB, AMIGO1, CELSR2, CHST8, CIP2A, COPRS, CUL9, DACH1, DUSP14, EFCAB14, EMC3, FZD3, KCTD1, MARF1, ME1, MMP28, MOCS1, PLPBP, PPP2R3B, PSMA6, RGMB, RNF24, SFXN5, SLC18B1, SLC32A1, TMEM63C

Column: 41537_2024_439_MOESM2_ESM.xlsx-Supplementary_Data_File_S8-Unnamed_1808
Genes (29): ADGRB1, AIMP2, ALCAM, ANGPTL4, CAPRIN2, CCSER2, COQ8B, DCHS1, DNM3, FAM219B, FOCAD, FRMD5, HDHD5, MAL2, MEIS2, MRC2, MRNIP, MSANTD3, NKX6-2, PTPRK, RAB21, RBSN, ROBO1, TCF21, TMEM245, TMEM268, TRAF4, WASHC5, XRN2

Column: 41537_2024_439_MOESM2_ESM.xlsx-Supplementary_Data_File_S8-Unnamed_1809
Genes (25): C3orf70, CDC73, CDT1, CPEB2, DAGLA, FAM167A, FHOD3, FZD5, GNAL, KARS1, KCNG1, LIFR, MAGEA9B, NBPF1, OSBPL7, PALLD, PDZD2, PIM2, PRRG1, PRUNE1, PSMA5, RGMB, TMEM97, XYLT1, ZFC3H1

Column: 41537_2024_439_MOESM2_ESM.xlsx-Supplementary_Data_File_S8-Unnamed_1810
Genes (25): ARL6IP6, CDH22, CELF2, CEP170B, COA6, DHRS3, EGLN1, FAM167A, FAM209A, GTF3C2, HERC2, IER3, KMT5B, LIMD2, P2RY11, P3H3, PELP1, PER3, PTPRN2, RPS4X, SRPRA, STX6, TMC2, UBE2C, ZMAT3

Column: 41537_2024_439_MOESM2_ESM.xlsx-Supplementary_Data_File_S8-Unnamed_1812
Genes (23): ADGRB2, ASTN2, CALD1, CDC25A, COQ8B, DNMT1, ENOSF1, ERBB2, F8, GARNL3, MPDZ, MXD3, NOL4L, NRG4, PEX5L, RHOJ, RMP64, RNF216, SDHAF4, SLC71A2, STT3A, TRMT10C, TULP4

Column: 41537_2024_439_MOESM2_ESM.xlsx-Supplementary_Data_File_S8-Unnamed_1813
Genes (28): AMBP, ASTN2, BAG5, C16orf89, DBN1, DDX3Y, FBXL6, GNG12, GPC2, KLF12, KMT2A, NDC1, NPL, NTSR2, NUDT10, PER2, PLPBP, RPP25L, SAMTOR, SLC12A9, SLCO4A1, SPMIP6, SYNJ1, TMEM150C, TMEM250, ZC2HC1A, ZNF106, ZNF704

Column: 41537_2024_439_MOESM2_ESM.xlsx-Supplementary_Data_File_S8-Unnamed_1816
Genes (26): BCR, BORCS8-MEF2B, CAMSAP3, CASP8, DCHS1, FIMP1, GGH, IL6, KANSL1, LENG1, LYRM9, MID1, MTERF3, MYH14, NOVA2, PARVA, PCED1A, PGAP4, RIN1, RTCA, RTN4R, TRAF4, TRIM36, UPP1, VSNL1, XRCC4

Column: 41537_2024_439_MOESM2_ESM.xlsx-Supplementary_Data_File_S8-Unnamed_1817
Genes (30): ANO8, ARG2, CCDC24, CHRNB2, COL7A1, DENND6B, DIRAS3, DNAJC18, EVC, FGF9, GPAT4, HDHD5, LPCAT1, LRRD1, METAP2, MFGE8, NOTCH4, NPC2, PAMR1, PNMA8B, PPP2R3A, PSG1, RLBP1, RNF24, RTL8B, SLC4A4, TMEM54, VIP, WBP1L, ZACN

Column: 41537_2024_439_MOESM2_ESM.xlsx-Supplementary_Data_File_S8-Unnamed_1818
Genes (25): ALDH7A1, ARVCF, C1QTNF3, CACNB3, CAPN3, CCDC88A, COL1A1, FBXL7, FSCN3, GADD45G, LRRC23, LYPLAL1, MAP3K5, NCBP3, PAK6, PPP2R2D, RASL11B, RTCA, SLC25A41, SZRD1, TREH, TSSC4, WNT4, ZBTB22, ZSWIM9

Column: 41537_2024_439_MOESM2_ESM.xlsx-Supplementary_Data_File_S8-Unnamed_1820
Genes (24): ADD2, CA10, CDH18, COQ8B, CUL9, EMC8, ETFRF1, FLRT3, GINM1, HMMR, ICA1, IKBKB, KANSL3, KMT5A, MTF2, NBEA, PDPN, PLPP4, RTL5, SALL1, TAP1, TBL3, TMEM250, ZSWIM5

Column: 41537_2024_439_MOESM2_ESM.xlsx-Supplementary_Data_File_S8-Unnamed_1821
Genes (26): AHDC1, ATRAID, BSPRY, C3orf70, CIPC, COL4A2, CRIP3, CYSTM1, DISP3, DOCK4, EXOC6B, HNRNPLL, LIMD2, LRRD1, MFSD12, MTFR1L, MXRA8, PWP2, SZRD1, TARBP2, TM6SF1, TRIM36, TRPM5, TYMS, UCN, ZNF251

Column: 41537_2024_439_MOESM2_ESM.xlsx-Supplementary_Data_File_S8-Unnamed_1822
Genes (22): ABHD6, BRMS1L, CCDC112, CFAP276, CKAP2L, COL6A2, ELOC, FAAP20, FST, FUT8, GCN1, MINDY3, MPLKIP, PHRF1, PPP4R3B, RGS7, SORL1, SPIRE1, SULT2A1, TIRAP, USB1, ZPR1

Column: 41537_2024_439_MOESM2_ESM.xlsx-Supplementary_Data_File_S8-Unnamed_1824
Genes (24): ARHGEF26, ARL4D, ASTN1, COL4A2, CUL9, DDTL, DENND6B, DLGAP5, FLT1, FMN2, GPR176, HENMT1, IL18RAP, MCC, MCRIP2, MRGBP, NOL4L, PDE4B, PPP1CC, RAB35, RIN1, SIRT7, SPACA9, ZFYVE16

Column: 41537_2024_439_MOESM2_ESM.xlsx-Supplementary_Data_File_S8-Unnamed_1825
Genes (26): C2CD5, CELSR2, CIPC, CLEC11A, COPE, CPTP, ETFRF1, EXPH5, GATB, INAFM1, LRRC75B, LYRM9, MFSD12, NUAK2, NUDT10, PDGFRA, PILRA, PODXL, PRR5, RNF175, SLC16A2, SPR, THAP12, TIMM22, ZCCHC14, ZSWIM9

Column: 41537_2024_439_MOESM2_ESM.xlsx-Supplementary_Data_File_S8-Unnamed_1826
Genes (26): ACSS2, BICRA, CCDC88A, FAT1, FERMT2, HDAC11, IFITM10, KCNK1, LYPLAL1, MBOAT2, MRPS31, MTERF3, NPM2, NXPE3, OXLD1, PCYT1B, PLK4, PPP4R3B, PRKRIP1, PTGFRN, SGF29, SLC18B1, SPANXN5, THBS4, TRMT10C, ZPR1

Column: 41537_2024_439_MOESM2_ESM.xlsx-Supplementary_Data_File_S8-Unnamed_1827
Genes (23): BCL11B, BEGAIN, CDRT4, CNKSR2, DCAF1, DLX1, GARNL3, H2AC25, INAFM1, LTB, MRPL57, PDGFRB, PIDD1, PLAT, PPP1CA, PPP1R3C, PRUNE1, RET, RGN, RPS3, SORCS2, WDR90, WNT3

Column: 41537_2024_439_MOESM2_ESM.xlsx-Supplementary_Data_File_S8-Unnamed_1828
Genes (28): ABTB2, CYP4X1, DNAJC18, DPAGT1, ENOPH1, GPR39, HIGD1B, LMBR1L, LYRM7, MAP2K1, MAPKBP1, MPLKIP, MTREX, PDGFD, PLAT, PLK4, PRKCE, PRRT3, PTPRM, PTPRU, SELENOI, TFAP2B, TMEM121B, TMEM250, TNFSF14, USB1, VWCE, ZBTB14

Column: 41537_2024_439_MOESM2_ESM.xlsx-Supplementary_Data_File_S8-Unnamed_1829
Genes (28): CCP110, COL1A1, COLGALT1, CTNNA3, EMC3, ETFRF1, FEM1A, FHOD3, FOXO3, LENG1, LRFN4, MARK1, MYC, NDP, PIP4P1, PPP1R1A, PREX2, RAB9B, RASGEF1A, RGMB, RTCA, SCGN, SLC4A4, SPIRE2, TIMM22, TNFRSF25, TTC28, ZNF865

Column: 41537_2024_439_MOESM2_ESM.xlsx-Supplementary_Data_File_S8-Unnamed_1830
Genes (27): AADAT, AMER2, ASIC1, BRINP3, C11orf96, CCSER2, CPEB1, CPEB2, CTTNBP2, DDX25, DIO2, FDX2, FN3K, FSTL3, KCNB1, KIT, MFSD12, NUDT10, PGAP4, PPM1H, PYCR1, SLC45A1, SSX2IP, TRAF3, TYMS, VAT1L, ZNF598

Column: 41537_2024_439_MOESM2_ESM.xlsx-Supplementary_Data_File_S8-Unnamed_1831
Genes (25): ADCY5, AMOT, CASP9, CCNQ, COL4A1, CSTA, DNAJC18, JAKMIP2, MELK, NTMT1, PDE9A, PPP2R3A, PRMT6, PSMB9, ROM1, SP110, STK11IP, TBC1D9, TRAF3, TTBK1, TTC9, TUSC3, UTP14C, YEATS2, ZNF704

Column: 41537_2024_439_MOESM2_ESM.xlsx-Supplementary_Data_File_S8-Unnamed_1832
Genes (27): ADGRL3, APCDD1, CAP2, CDK19, CFAP73, ECSIT, FHOD3, GABRA2, IFI27, LRIG1, MAP3K4, MYBPC1, NCBP3, PGGT1B, PODXL, PTTG2, RHBDL3, RTCA, SEC11A, SLC12A7, SMIM14, SNX21, SPRED1, SRGAP3, TMEM245, TRMT10C, ZNF385B

Column: 41537_2024_439_MOESM2_ESM.xlsx-Supplementary_Data_File_S8-Unnamed_1833
Genes (23): ALDH1L1, CEP15, CYP27A1, EID2, ENOX1, GSE1, HACD2, HIGD1B, IMPA2, KCNN3, LIMS2, LYRM9, MCRIP2, MYOT, NANOS3, PCED1A, PLPBP, PRR11, SNCAIP, SORCS2, SOX18, ST6GALNAC3, ZCCHC14

Column: 41537_2024_439_MOESM2_ESM.xlsx-Supplementary_Data_File_S8-Unnamed_1835
Genes (23): ABHD17B, ARAP2, CACNA1B, CARMIL2, CCN1, CENPW, CTTNBP2, EME2, EPHB2, H2AC25, IFT172, KIF23, LYPLAL1, MAPK8IP3, MC1R, MRPL10, PGK2, POLR1H, SGTB, TRMT10C, UBTD1, VPS37D, ZMAT4

Column: 41537_2024_439_MOESM2_ESM.xlsx-Supplementary_Data_File_S8-Unnamed_1837
Genes (28): ADHFE1, BAG5, C3orf70, CNOT9, COQ9, DENND6B, ELOC, EPHA2, ETFRF1, FHOD3, FJX1, KCTD1, NEUROD4, PIGZ, PIP4P1, POMGNT2, PRR7, PRXL2B, RAE1, RBSN, RITA1, RTCA, SLC25A10, SLC35F3, SPHK2, TMEM263, TREH, USB1

Column: 41537_2024_439_MOESM2_ESM.xlsx-Supplementary_Data_File_S8-Unnamed_1838
Genes (26): ANKDD1A, CHADL, DDTL, DUSP14, EYA1, FAM216A, KCNA2, KCNQ5, KLHL42, LAIR1, MVB12B, NIFK, NRN1, ORC1, PHF21B, POU3F2, PRELID3B, PRKCB, PSMC1, PSMG2, PXYLP1, RTCA, SAPCD2, TMEM47, ZDHHC14, ZNF598

Column: 41537_2024_439_MOESM2_ESM.xlsx-Supplementary_Data_File_S8-Unnamed_1840
Genes (22): BDH1, C1orf185, CHAD, DERL1, GRID1, KIAA1549L, LYRM9, MED28, MYSM1, NOA1, PRELID3B, RCC2, REPS2, SLC39A12, SRPRB, THAP12, TMEM121B, TNFRSF1A, TRO, USP27X, YEATS2, ZPR1

Column: 41537_2024_439_MOESM2_ESM.xlsx-Supplementary_Data_File_S8-Unnamed_1842
Genes (24): ABCA8, AKT3, CABLES2, CCBE1, CDK18, CTPS1, DHRS11, ETFRF1, FANCF, GPER1, GRIP1, IGSF9, IL33, KLHL42, MVB12A, MVB12B, MYPOP, NSMCE3, PCDH18, PTPRM, STAT5A, TMEM121B, UBAP2L, VPS9D1

Column: 41537_2024_439_MOESM2_ESM.xlsx-Supplementary_Data_File_S8-Unnamed_1844
Genes (21): CACNA2D2, CDK7, CSRP2, GON7, HACE1, HEXIM2, HNRNPU, KCTD1, MDFI, MTCL2, MTERF3, NSMCE3, PDE4B, RHNO1, RILPL2, SELENOV, TMEM245, TMEM41B, TRIM36, YEATS2, ZCCHC14

Column: 41537_2024_439_MOESM2_ESM.xlsx-Supplementary_Data_File_S8-Unnamed_1845
Genes (28): AMOTL2, ANKS3, ASIC1, ASTN2, CARD19, CCDC86, CFAP61, CIART, CYFIP1, DUSP4, FAT4, FBLN1, GRIA4, IGFALS, LAIR1, PDLIM3, PLPP2, PTCH2, SMOX, SQLE, TBPL1, TENM2, TMEM121B, TMEM268, TOR1AIP2, TPGS1, TRAPPC11, ZNF415

Column: 41537_2024_439_MOESM2_ESM.xlsx-Supplementary_Data_File_S8-Unnamed_1846
Genes (27): CARD19, COL1A2, CPAP, DCPH1, DLG3, DPAGT1, EMC3, GATB, INAFM1, KMT2A, MAF, MAST3, PPP4R3A, PSMB10, RAB39B, REC8, RETREG1, RGMB, SNRPF, SPC24, STAT5B, TCF20, TRAF4, TRMT10C, VWA1, WNK2, ZNF783

Column: 41537_2024_439_MOESM2_ESM.xlsx-Supplementary_Data_File_S8-Unnamed_1847
Genes (22): ACKR1, APOLD1, BATF3, CX3CL1, FAAP20, FAXC, FOXH1, GATD1, GTF2H4, HIGD1B, HLA-DRA, LARGE1, MAP2, NEK2, PWP2, RASL11B, RXRA, SLC4A4, SLCO3A1, SUCO, TRAF3, TTBK1

Column: 41537_2024_439_MOESM2_ESM.xlsx-Supplementary_Data_File_S8-Unnamed_1848
Genes (21): ABHD17C, ADGRB3, ASCL1, CDH20, FRS3, GATA3, GGT1, KCNG1, KIAA1549L, KRT18, LENG1, LRRC20, MICALL2, MICU3, NPC2, SIRT7, SLC12A9, SMIM14, SORL1, STX6, TNNT1

Column: 41537_2024_439_MOESM2_ESM.xlsx-Supplementary_Data_File_S8-Unnamed_1849
Genes (27): ALKBH4, CCR2, CDH4, CHGA, CRACD, DHRS11, DOCK4, FLT1, LMO2, LURAP1L, MACIR, MAPT, MXD3, NKAIN2, PALD1, PCSK2, PDLIM3, PPP1R14C, RAPGEF2, SGTB, SPACA9, SRGAP2B, SZRD1, THNSL2, TMEM268, TRO, VPS9D1

Column: 41537_2024_439_MOESM2_ESM.xlsx-Supplementary_Data_File_S8-Unnamed_1851
Genes (22): ADGRB3, ADGRL3, B3GALNT1, BGLAP, ELOVL4, EMC8, KCNJ16, KIR3DS1, LIAS, MPDZ, MTERF4, NEFM, NEGR1, PAK6, PRICKLE2, RCE1, RFC4, RMC1, SERTAD4, TFAP2B, TMEM81, UBE2T

Column: 41537_2024_439_MOESM2_ESM.xlsx-Supplementary_Data_File_S8-Unnamed_1852
Genes (25): APC, CAMSAP3, CEP164, CIT, CNOT9, DDTL, F11R, FNDC5, FRRS1L, GATD1, JAKMIP2, LRRC4, MCM6, MSI1, NIFK, NOTCH3, PLIN2, PPP1R35, PPP2R2D, SRCIN1, STOX2, TBL3, THSD7A, TMEM178A, TRIM3

Column: 41537_2024_439_MOESM2_ESM.xlsx-Supplementary_Data_File_S8-Unnamed_1853
Genes (26): ADGRL3, BRICD5, CALD1, CCDC3, CIB2, EPHX4, FAAP20, FHOD3, FIMP1, GAL3ST1, GPAT4, GRM2, HAS3, INAFM1, MCM3, MFGE8, MYEF2, NOMO1, OXLD1, PDIK1L, PPP1R3C, RNF152, RPP25L, SLC8A1, SSTR2, TNFRSF25

Column: 41537_2024_439_MOESM2_ESM.xlsx-Supplementary_Data_File_S8-Unnamed_1854
Genes (29): AURKA, BBS5, CAVIN1, CDON, CDT1, CHST10, COL6A2, CTTNBP2, DHX16, FLNC, HES6, IFT172, MCAM, MRPL58, MVB12B, PAK6, PCYT1B, PDE9A, PKN3, PRSS3, RAE1, SIK3, SPDYA, SPRING1, SZRD1, TUBB6, UNC5B, VLDLR, WNK2

Column: 41537_2024_439_MOESM2_ESM.xlsx-Supplementary_Data_File_S8-Unnamed_1855
Genes (22): ADCY5, ADGRF5, AGER, CIPC, DNAJB1, FKBP10, GINS1, GPC6, GPR173, GRIK1, MYOZ1, PARVA, PLPPR5, PRR5, REPS2, RIGI, SLC45A4, THOC1, TMEM245, TMEM38A, TRIP13, VWA1

Column: 41537_2024_439_MOESM2_ESM.xlsx-Supplementary_Data_File_S8-Unnamed_1858
Genes (24): ALDH1B1, CATSPERQ, CBS, DAPK1, DSTYK, ELOVL7, EMC8, FBXO45, GLS, KANSL2, LYRM7, MCRIP2, OR8B4, PABPC4, PCSK2, PPP1R18, PPP1R3C, PRRT3, SIX1, SMIM15, STX6, TAP1, VWA1, ZBTB14

Column: 41537_2024_439_MOESM2_ESM.xlsx-Supplementary_Data_File_S8-Unnamed_1859
Genes (24): ABHD17A, ADD2, ATP6V0A2, CACFD1, CACNB1, CCN1, DPAGT1, DPY19L3, HERC2, HNRNPD, HSPB6, IRF6, KRT222, LRP8, MICU3, NUDT12, NYNRIN, PLXNA1, PYM1, RGS12, SELENOI, SGCE, TMEM198, WBP1L

Column: 41537_2024_439_MOESM2_ESM.xlsx-Supplementary_Data_File_S8-Unnamed_1860
Genes (21): ACSF2, AKR1C8, AKT3, ALPL, CMTR1, DCN, EHD2, EMC3, FAM229B, GADD45G, GNB2, IGF2, MON1A, PPP4R3A, PRMT6, PTPRS, SLC32A1, SST, TNFRSF25, UBE2T, ZCCHC14

Column: 41537_2024_439_MOESM2_ESM.xlsx-Supplementary_Data_File_S8-Unnamed_1861
Genes (23): AMDHD2, C10orf90, C2CD5, CDCA8, CDH10, CHST11, CMTM4, DCPH1, ESR2, FAM234A, FBXO25, GLRX, MIEF2, NDUFAF8, NLGN4X, OXLD1, PHRF1, PPP2R3B, RABL6, SLC16A2, TAP1, TMEM121B, VWA5B2

Column: 41537_2024_439_MOESM2_ESM.xlsx-Supplementary_Data_File_S8-Unnamed_1862
Genes (23): BCAR1, CADPS2, CARD19, CCDC3, CDRT4, CLEC11A, DUSP14, ENTREP2, FOXO6, GATD1, IL17RD, KBTBD6, KIF18B, MEN1, MTOR, NTRK2, ORAI2, PCNX3, SH3RF3, SLC35F6, SRPRA, THBS2, TREM2

Column: 41537_2024_439_MOESM2_ESM.xlsx-Supplementary_Data_File_S8-Unnamed_1863
Genes (25): AFF3, ANTXR1, CCN1, CLK1, COQ8B, ELOA, GNG12, KLHL42, LNX1, LYRM9, MT1F, NAB1, PITPNM2, PLA2G4C, PRKCD, RIPPLY2, SMPD2, TMEM163, TROAP, TSPAN18, TSPYL5, VPS11, VPS37D, WHRN, ZNF365

Column: 41537_2024_439_MOESM2_ESM.xlsx-Supplementary_Data_File_S8-Unnamed_1866
Genes (21): ACTN2, B4GALT6, CA4, FRMD5, GLI2, GPRIN3, HECTD4, HSPB8, LDHA, NKD1, PATJ, PITX2, POU3F3, PTPN7, STRIP1, TMEM250, VPS9D1, VWA1, ZMAT1, ZNF462, ZNF704

Column: 41537_2024_439_MOESM2_ESM.xlsx-Supplementary_Data_File_S8-Unnamed_1867
Genes (23): AMER2, CSNK2A1, DESI1, FAAP20, FAXC, HLA-DMA, KCNJ11, MRGBP, MT1G, MTREX, NXPE3, PPFIA2, PPP1R3C, RABL2A, RBSN, RPL3, RSPH1, SATB1, SEC31B, SMOC2, SYT12, ZCCHC3, ZNF703

Column: 41537_2024_439_MOESM2_ESM.xlsx-Supplementary_Data_File_S8-Unnamed_1868
Genes (28): APEX1, CCDC85A, CCNE2, CCSAP, CIMIP2A, CPXM1, DCAF11, DNMT3B, EPHB1, FAM222A, FNDC10, GRM3, KCNG1, LRCH2, MAPK12, NOTCH3, PHLDA1, PIP4P1, PPP4R3B, RCE1, RETREG1, RMC1, SGCE, SIPA1L2, SOX21, SREK1, VWC2, ZPR1

Column: 41537_2024_439_MOESM2_ESM.xlsx-Supplementary_Data_File_S8-Unnamed_1869
Genes (29): APOC1, C11orf96, CACNA2D1, CCSER2, DIO2, EPHA7, EXO1, EXOC5, FCHO1, GPATCH11, HEATR3, HIGD1B, IL10RA, IL34, JADE2, KDM2A, MAT1A, MBD3, OTOF, PIP4P1, PRELID3B, PRKAR2A, PROX1, SATB2, SYCE1, TMEFF2, TMEM263, TPGS1, UNC80

Column: 41537_2024_439_MOESM2_ESM.xlsx-Supplementary_Data_File_S8-Unnamed_1871
Genes (24): AKAP1, BGLAP, BRINP2, COLGALT1, CUX2, EML1, GAN, GDF11, HIC1, IGF2, IL17RD, LHFPL6, OSBPL11, PCDH1, PPP2R2D, RILPL2, SMIM19, TDRKH, TRIM32, TRIM36, TUNAR, WSCD2, ZNF30, ZSWIM5

Column: 41537_2024_439_MOESM2_ESM.xlsx-Supplementary_Data_File_S8-Unnamed_1872
Genes (23): AKAP9, ARAP2, BRMS1, CCN2, CHST8, CMTR1, DCHS1, EMC3, ERICH3, FAM209A, FAM229B, HNRNPLL, HOPX, IFIT5, LRRTM1, MEX3D, MTREX, SAP30L, TBL3, UPP1, USB1, VARS1, ZSWIM6

Column: 41537_2024_439_MOESM2_ESM.xlsx-Supplementary_Data_File_S8-Unnamed_1873
Genes (24): AKAP5, AMY2B, ANAPC1, APOLD1, CDS1, DDTL, GJB1, GSTM3, KLHL26, LACC1, LEMD1, MPLKIP, MYL3, PIANP, RGMA, RYBP, SLC32A1, SLC6A11, SPRING1, TGIF2, TNFRSF19, TTC31, WBP1L, ZBTB22

Column: 41537_2024_439_MOESM2_ESM.xlsx-Supplementary_Data_File_S8-Unnamed_1874
Genes (25): AAR2, AKAP6, CAMSAP3, CAVIN1, CCDC120, CDH24, COL6A2, DNMT3L, EXOC6B, GATD1, IFITM10, KIAA1549L, NAPEPLD, NAPRT, NECTIN1, NKAIN4, PAK3, PDGFD, PLEKHG5, PSMD14, RGCC, RMC1, SH3BP4, SPR, WNT10B

Column: 41537_2024_439_MOESM2_ESM.xlsx-Supplementary_Data_File_S8-Unnamed_1876
Genes (31): AAR2, ABHD17B, AFAP1L2, ALPL, CDK14, COQ8B, CTTNBP2, GALNT16, GCGR, GCN1, HTR5A, IFT172, IL17RA, LARGE1, LRRC37B, LRRD1, MPLKIP, MRPL57, NIPSNAP2, PLCD3, PTGR2, PYCR1, RAMP2, RASA2, RCE1, RPL28, RTCA, SEMA4G, SUDS3, UST, ZCCHC3

Column: 41537_2024_439_MOESM2_ESM.xlsx-Supplementary_Data_File_S8-Unnamed_1878
Genes (24): AXIN2, BRMS1L, CACNB2, CSF3R, CYSTM1, DCHS1, DNAJA2, DNAJC18, FAM124A, FAXC, H2AC25, HLA-DOA, HTRA4, MGARP, MIGA2, NKAPD1, NUDT10, PPM1J, PPP2CB, RAB33A, RYR3, SMIM14, SMIM20, TMEM86B

Column: 41537_2024_439_MOESM2_ESM.xlsx-Supplementary_Data_File_S8-Unnamed_1879
Genes (25): ALKBH4, BCKDK, BRAP, CEP164, DDTL, ECRG4, FBLN1, FSCN1, GUF1, HDLBP, HILPDA, KIF1A, MIEF1, MTFR1L, PIGZ, RASAL2, RASGRP2, REC8, SNX7, TAC3, TOR2A, TSPYL5, UBE2T, UPP1, ZCCHC14

Column: 41537_2024_439_MOESM2_ESM.xlsx-Supplementary_Data_File_S8-Unnamed_1881
Genes (25): ALKBH6, APBA3, CACFD1, CD53, CDH5, CLTCL1, CNTNAP4, DDX3Y, EMC8, F2R, FAAP20, ITPR1, KIF26A, MAPK11, NSD3, PCED1A, PI16, PPP1R1A, PRRX1, SLC12A9, TAC3, TMEM263, VSNL1, ZBTB12, ZC2HC1A
